Paper: PMC6516046
Gene lists read by software from the paper's tables and supplementary files (Rummagene). Names were converted to human gene symbols, whatever the organism studied; row order is not kept.

Column: fimmu-10-00987.nxml--Name
Caption: alleles of D genes denoted D2*2, D2*3, D3*2, D8*2, D10*2, D16*2, and D21*2. See **Table 1**  Positions and lengths of human D genesD1D2D3D4D5D6D7D8D9D10D12D13D14
Genes (7): ACKR2, CENPX, DIO2, DIO3, MAB21L3, UBA7, USE1
